Paper: PMC3326642
Gene lists read by software from the paper's tables and supplementary files (Rummagene). Names were converted to human gene symbols, whatever the organism studied; row order is not kept.

Column: v1.xml-Table_1-Antigen
Genes (13): HSPD1, PROCR, GLG1, HYOU1, HSP90B1, HSPA8, B4GALNT2, HSPA9, CD46, TCP1, HSPA5, CD59, CD9
